Paper: PMC8119484
Source: Rummagene, which extracts columns of genes from supplementary tables. Genes are given as human symbols even where the study used another organism, and not in the table's order.

Column: 41598_2021_89798_MOESM3_ESM.xlsx-Table_S1-Unnamed_1
Caption: from SFARI Human gene database which includes both rare and common variants (Supplementary Table **S1**)  Supplementary Information 3
Genes (994): ATRX, CACNA1F, PHF3, HTR3A, IL1RAPL2, RIMS3, CACNA2D3, SNAP25, DLX1, SIK1, SUCLG2, NRG1, H2AZ1, FOXP2, REEP3, YWHAE, LIN7B, KIF5C, CDH22, TRIM33, TSPAN17, AHDC1, DNER, HCN1, STAT1, NBEA, DPP4, ST7, TPH2, OR1C1, TRAPPC6B, PLN, HDAC3, HOXA1, DUSP15, STXBP1, NDUFA5, CHKB, GIGYF2, HERC2, MTHFR, GABRA1, MAGED1, TSPAN7, KLC2, PLCD1, ZNF292, CHD2, NTRK2, ZNF827, SYT3, DAPK1, HLA-B, CNOT3, JMJD1C, MBD1, IFNGR1, IQGAP3, ZNF559, CNTNAP3, ZSWIM6, SETD5, NTNG1, PLXNA4, PCCA, CX3CR1, STX1A, CAPRIN1, APC, SOD1, SLC38A10, CCDC91, ITPR1, SHOX, CHD8, GATM, PDE1C, PPP2R1B, SMAD4, RHEB, PEX7, ALDH1A3, LILRB2, GIGYF1, ITGB3, HTR7, TGM3, HDAC4, CXCR3, EPS8, POGZ, DEAF1, GRM5, CADM1, GNB1L, GRPR, ADNP, PSMD12, KATNAL1, PPFIA1, GRM4, ALDH5A1, SYNGAP1, GABRB3, PCDH8, CLTCL1, PVALB, ZBTB20, DYDC1, FAM47A, LRBA, TANC2, SLC7A5, ZNF713, PTK7, MEGF11, GRIK5, CSNK1D, ABCA13, MEF2C, SCN1A, FAM135B, PRKD1, DAPP1, BTAF1, ELAVL2, MNT, COL28A1, ATP1A3, RAPGEF4, KCNMA1, MAPK3, UTRN, MED13, DPP6, NIPA2, ANKRD11, VIL1, RPP25, CELF6, PPP1R1B, GAN, GTF2I, AMBRA1, NLGN3, FABP7, DDX53, NLGN2, LAT, SRGAP3, GRM7, HDC, DDX11, MRTFB, PPP1R3F, AGBL4, APBA2, RPL10, DVL1, ZNF407, TBL1XR1, SLC25A39, SYNJ1, UBL7, DMD, SETDB2, TRPM1, DCX, LEO1, PHF8, ARHGEF9, DPYSL3, TCF4, GGNBP2, CHD7, TLK2, MAL, APH1A, EXOC5, ERMN, UCN3, BICDL1, SAE1, DOCK8, SDK1, SLC35B1, DOCK10, OPHN1, ASH1L, FOXP1, RAI1, UPF3B, SYN2, CAPN12, NFIX, LAMC3, SLC29A4, PON1, RPS6KA2, CLSTN3, GRIN2B, ADSL, QRICH1, TAF6, PDZD4, NXPH1, SYNE1, CADPS2, AGAP1, KHDRBS3, RPS6KA3, KMT2E, CMIP, NRP2, XPO1, XPC, SLIT3, ATP6V0A2, P2RX4, RLIM, DNAH17, BAIAP2, SCN4A, BCL2, LRP2BP, CCDC88C, RASD1, MAPK1, TAF1L, CAMK2A, RIMS1, PHIP, PCDH9, SCN8A, FRK, NCOR1, SYN1, CD99L2, CUX2, SHANK2, PAH, CACNA1C, CLN8, ZNF8, BRCA2, ARHGAP5, CPT2, MYH4, SMARCA2, CNTN6, MCC, HSD11B1, EP400, LAMB1, AVPR1A, VIP, DNAH10, YEATS2, CACNA1E, LRFN2, HOMER1, FGA, DIPK2A, DIAPH3, BCKDK, UBR7, NLGN4Y, UBA6, GRM1, IL16, KCND3, C4B, SLC16A3, PRR12, ARHGAP33, HIVEP3, HECW2, SBF1, P4HA2, TAF1C, DLX2, SLC24A2, CAMTA1, RNF38, RASSF5, NCKAP5L, KRR1, IL1R2, OR52M1, PTPN11, LEP, GPC6, CREBBP, DAB1, AMPD1, DHCR7, PINX1, EHMT1, CC2D1A, NAA15, CARD11, NRXN3, RERE, NUAK1, XIRP1, SLCO1B3, NTRK1, CIB2, PITX1, SRD5A2, MBD6, SRCAP, CNTN4, VPS13B, NOS2, RAB39B, CIBAR2, DLG4, UBR5, ASXL3, CNKSR2, TAF1, PCDHGA11, GSK3B, HDLBP, FBXO40, RFX3, DOCK1, CACNA1A, ATP10A, DLGAP2, STXBP5, TTN, GRIK2, FOXG1, LAMA1, PLXNB1, FBN1, SPP2, PCCB, LPL, PDE4A, PRSS38, CNR2, MARK1, SHANK1, SNX14, CUL3, PRKN, ZNF774, RHOXF1, HECTD4, HYDIN, UPF2, KMT2C, PIK3CG, TMLHE, ADARB1, PTBP2, CACNA1H, F13A1, AKAP9, MDGA2, MEGF10, CDK13, DVL3, FMR1, KAT2B, EBF3, HMGN1, ARHGAP15, CRHR2, UBE3B, ACY1, MUC12, NR3C2, SLC22A15, CDKN1B, TTI2, ARHGAP24, DPYD, KDM4B, MAPK8IP2, C12orf57, CGNL1, CEP41, HLA-A, ZNF548, AMT, CTCF, EIF4EBP2, SRRM4, P2RX5, ZNF517, KDM5C, SCN9A, SLC9A6, ABCA10, MTR, LRFN5, ADAMTS18, PLPPR4, GPX1, PSD3, USP45, SPAST, MOCOS, ATXN7, ALG6, TM4SF20, ICA1, AGTR2, OXT, GOLM2, ALOX5AP, CDC42BPB, MED13L, GPD2, FCRL6, MYO5C, ADCY3, RIT2, PARD3B, SNTG2, ERBB4, ANK2, C15orf62, PRUNE2, ZNF18, TCF20, PIK3R2, KDM6B, OTX1, SCN5A, OR2T10, SERPINE1, ATP2B2, SNRPN, KCNJ10, TBC1D7, NLGN4X, SATB2, SETBP1, NIPA1, ZC3H4, HNRNPU, TAFA2, HLA-G, TNIP2, SMG6, CTTNBP2, GADD45B, PLCB1, ZNF462, SPARCL1, GRID2IP, PCDH11X, GPR85, KHDRBS2, EPHB6, SLC25A27, OGT, USH2A, PTGER3, CASK, PRKDC, CSMD1, CIMAP1D, IL6, MAPK12, BAZ2B, CD44, CACNA1D, SCFD2, FABP3, GABBR2, SLC25A12, NR2F1, EIF4E, CYLC2, TSC2, DHX30, CNGB3, AVPR1B, CUL7, FRMPD4, SYAP1, PCDH19, POT1, STK39, TBC1D31, TOP1, NIPBL, ADORA2A, ARHGAP11B, LRRC1, SGSM3, PRODH, ASS1, NF1, NCKAP1, PHB1, EPHB2, SDC2, ESRRB, SHANK3, DSCAM, TERT, RAB43, IL17A, AHI1, ROBO2, DMPK, DNAJC19, MFRP, GSTM1, KCNK7, RAC1, DLGAP3, ST8SIA2, BDNF, POU3F2, SCN2A, RBMS3, ABCA7, TRAPPC9, RNPS1, NR1H2, KIF13B, DDC, LRP2, CIC, ESR2, IL1RAPL1, UBN2, ANK3, UBE3C, SMARCC2, SLC39A11, GRID2, KDM5B, GAP43, CACNA1B, DAGLA, CHD5, LRRC7, TECTA, SEZ6L2, ZBTB16, RNF135, TSPOAP1, CLASP1, RELN, ADORA3, TYR, SLC12A5, KIRREL3, ADA, CBS, GPR37, PECR, LZTR1, KPTN, SLITRK5, CNR1, FGD1, SLC45A1, TBR1, ILF2, CEP135, SLC33A1, ARHGEF10, TOP3B, WDR93, UBE3A, FHIT, PTPRC, NAALADL2, HRAS, DIXDC1, WDFY3, KDM6A, ACTN4, MYO16, ZMYND11, CBLN1, PTPRT, SLC1A1, SLC1A2, LZTS2, GRIA1, SIN3A, DYDC2, SEMA5A, GPR139, PTGS2, EML1, CCT4, MAGEL2, SGSH, KCTD13, NRCAM, TBL1X, ITGB7, UNC13A, HTR2A, ASTN2, RAB11FIP5, KIT, PLAUR, AGMO, OPRM1, RGS7, PATJ, RBM27, KMT5B, GLIS1, PER2, GLRA2, MED12, CSNK1E, SLC22A9, TET2, MBD5, SOX5, DEPDC5, DOLK, TNN, GABRA5, DGKZ, MAP2, PNPLA7, DNAH3, ITGA4, TSC1, USP15, PHRF1, CA6, TAFA3, KCNJ12, NTRK3, UNC79, OTUD7A, UBE2H, GRIN2A, CHRNB3, OCRL, WNT2, ERG, ESR1, EXOC6, GAD1, PCDH10, SLC7A3, WNT1, MYT1L, CHRM3, MSR1, EFR3A, SLC6A3, BCL11A, BIRC6, NFIA, SSRP1, EPHA6, GRID1, HOXB1, ODAD4, SETD1B, SETD2, NSMCE3, FAT1, EXOC3, DPP10, SLC30A3, TERF2, MYO9B, GABRA4, SLC4A10, IFNG, SMARCA4, MBD3, ARX, EGR2, TSN, TNRC6B, PAFAH1B1, CDH10, CTNND2, MTX2, EMSY, MAOA, NR4A2, NRXN1, GPHN, SLC9A9, RB1CC1, PRPF39, GRIN1, GABRQ, DCUN1D1, BRAF, EXT1, TPO, ETFB, CECR2, DIP2C, MAOB, FABP5, CELF4, FLT1, PAX5, CDKL5, POLA2, DCTN5, GRM8, ADCY5, KMO, GUCY1A2, CD38, ZWILCH, KAT6A, CAMK2B, DYRK1A, ADRB2, MCPH1, MCM4, DYNC1H1, ATRNL1, CYP11B1, ACE, FGFBP3, FEZF2, LRPPRC, USP9Y, VSIG4, PACS2, NLGN1, SLC30A5, MC4R, SLC27A4, GDA, SMC1A, CTNNB1, NINL, KANK1, MBOAT7, DUSP22, TAOK2, CHST5, EN2, RAB2A, KLF16, CD276, APP, RORA, DRD2, DIP2A, CTNNA3, EPPK1, PXDN, INPP1, PPP2R5D, TCF7L2, KCNQ3, MIB1, HTR3C, NELL1, PDCD1, DRD1, AFF2, NPAS2, CACNB2, GABRB1, WNK3, CNTNAP2, MBD4, SLC7A7, CAMK4, NSD1, SRSF11, NAV2, SLC6A4, ACHE, DGKK, BST1, OFD1, EIF3G, CACNA1G, POMGNT1, MYOZ1, CACNA1I, TMEM231, PER1, GNAS, MACROD2, EPC2, DMXL2, PSMD10, SLC25A24, CNTN5, GNA14, VRK3, UNC80, WDR26, GALNT14, TRPC6, DLX6, NR1D1, RBFOX1, EXOC6B, TH, ASPM, PGLYRP2, CADM2, ATP8A1, CNTNAP4, MYO5A, MCM6, KCNT1, PREX1, SLC25A14, CEP290, ANKS1B, IQSEC2, PHF2, GLO1, BRD4, PRICKLE1, GALNT13, DPYSL2, HTR1B, MSANTD2, FOLH1, IL17RA, AGAP2, KIF21B, DOCK4, YTHDC2, MSN, NACC1, IRF2BPL, THBS1, ZNF385B, DNMT3A, MECP2, PRKCB, DLG1, TDO2, ZNF804A, TBX1, DISC1, CNTN3, ROBO1, GRIK4, SLC16A7, AGO1, FBXO15, ARNT2, GAS2, KCNJ15, FER, KRT26, TRIP12, CYFIP1, MYO1A, UPB1, PLXNA3, PAX6, ANXA1, BIN1, BBS4, TRIO, CLSTN2, JAKMIP1, STYK1, HNRNPH2, PDE4B, PYHIN1, SLC35A3, PTEN, NOS1AP, AZGP1, JARID2, ZNF626, DNM1L, RBM8A, RAB19, COP1, MYO1E, FAN1, DRD3, EEF1A2, CDH8, CAMSAP2, APBB1, AR, CHD1, THRA, NEXMIF, ERBIN, USP7, HUWE1, LMX1B, CDH11, MET, SCP2, KMT2A, SH3KBP1, DLGAP1, HDAC6, PACS1, SCN7A, ATG7, DENR, AFF4, WAC, BRINP1, POMT1, TOMM20, CHRNA7, AVP, GSN, BCAS1, SLC6A1, TSHZ3, HEPACAM, SNX19, TBC1D23, KATNAL2, ELP4, OR2M4, TM4SF19, GRIK3, KIAA1586, DST, NRXN2, IMMP2L, AUTS2, PRICKLE2, PCDH15, THAP8, NEFL, RAD21L1, EP300, SYN3, VLDLR, NCKAP5, ARHGAP32, STAG1, RANBP17, SLC6A8, NOS1, SYT17, INTS6, ASMT, GPC4, KCNB1, TUBGCP5, SND1, CYP27A1, GRIP1, CUX1, SETDB1, KCND2, PPM1D, MTF1, ELAVL3, NUP133, TBC1D5, TERB2, CNTNAP5, GABRA3, MTOR, ABAT, HCFC1, AP1S2, PTCHD1, SMC3, ARID1B, ADK, DDX3X, OXTR, SASH1, PTPRB, WWOX, NEO1, ZSWIM5, CHMP1A, KCNQ2, MUC4, KCNJ2, YY1, HLA-DRB1

Column: 41598_2021_89798_MOESM3_ESM.xlsx-Table_7-Unnamed_2
Caption: from SFARI Human gene database which includes both rare and common variants (Supplementary Table **S1**)  Supplementary Information 3
Genes (7): CELF6, SENP8, PARP6, NR2E3, GRAMD2A, MYO9A, PKM

Column: 41598_2021_89798_MOESM3_ESM.xlsx-Table_7-Unnamed_5
Caption: from SFARI Human gene database which includes both rare and common variants (Supplementary Table **S1**)  Supplementary Information 3
Genes (7): MFSD6, MSTN, HIBCH, NEMP2, INPP1, AKAP19, NAB1
